Paper: PMC4848984
Gene lists read by software from the paper's tables and supplementary files (Rummagene). Names were converted to human gene symbols, whatever the organism studied; row order is not kept.

Column: ijms-17-00528.nxml--Gene
Caption: cells from a two- to a three-dimensional kind of growth, we selected 24 genes (**Table 1**)  Primer used for quantitative real-time PCR18S rRNAACTA2ACTBAKT1CAV1CAV2CTGFEZRFLK1KRT8LOXMCP1MMP3MMP9MSNPAI1PRKCARDXRHOATGFB1TGFBR1TUBBVCAMVEGFAVEGFD
Genes (23): ACTA2, ACTB, AKT1, CAV1, CAV2, CCL2, CCN2, EZR, KDR, KRT8, LOX, MMP3, MMP9, MSN, PRKCA, RDX, RHOA, SERPINE1, TGFB1, TGFBR1, TUBB, VEGFA, VEGFD
